Paper: PMC10861744
Source: Rummagene, which extracts columns of genes from supplementary tables. Genes are given as human symbols even where the study used another organism, and not in the table's order.

Column: 414_2023_3099_MOESM1_ESM.xlsx-mtDNA_113bp-Sample
Genes (18): FAU, PSMD1, RPS13, RPS15, RPS16, RPS17, RPS18, RPS19, RPS20, RPS21, RPS23, RPS24, RPS25, RPS26, RPS27, RPS28, RPS29, RPS5

Column: 414_2023_3099_MOESM2_ESM.docx-0-Unnamed_0
Genes (17): FAU, PSMD1, RPS13, RPS15, RPS16, RPS17, RPS18, RPS19, RPS20, RPS21, RPS23, RPS25, RPS26, RPS27, RPS28, RPS29, RPS5
